Paper: PMC11900751
Gene lists read by software from the paper's tables and supplementary files (Rummagene). Names were converted to human gene symbols, whatever the organism studied; row order is not kept.

Column: KJM2-35-284.nxml-Table_2-Symbol
Genes (9): CCHCR1, CARD14, PSORS1C1, CDSN, FABP5, PSORS1C2, IL36RN, KRT17, TNF
